Paper: PMC12138422
Source: Rummagene, which extracts columns of genes from supplementary tables. Genes are given as human symbols even where the study used another organism, and not in the table's order.

Column: main.nxml-Table_2-Nearest_gene_or_transcript
Genes (22): FGF19 HAO2 PCDH1 TMEM63C FAM171A1 RSRC1 MFSD1 SHOX2 KCNQ1 MUC5B PCDHGC3 PIP4K2A CACNG3 PTPRA SLC15A2 POGZ CDK14 SNX27 ELF5 PAPPA CCND1 RERGL
